Paper: PMC10242934 (part 2 of 9)
Gene lists read by software from the paper's tables and supplementary files (Rummagene). Names were converted to human gene symbols, whatever the organism studied; row order is not kept.

Column: 12967_2023_4211_MOESM7_ESM.xlsx-MSMB_reg_UMAP_DEG-Cluster_7
Genes (894): AAK1 AANAT AATF ABCA5 ACAT2 ACSL6 ACTB ACTG1 ACTL6B ADCY1 ADGRL3 ADGRV1 AFAP1 AHI1 AIPL1 AKAP9 AKNA AKT3 ALDH9A1 ALDOA AMOTL2 ANKIB1 ANKRD11 ANKRD33B ANO2 ANP32B AP1S2 AP5M1 APLP1 APP ARF4 ARF5 ARHGAP5 ARHGDIA ARHGEF12 ARHGEF2 ARL4D ARL5A ARL6 ARL6IP4 ARL6IP5 ARPC3 ASPHD1 ASRGL1 ASTN2 ATAD2 ATAT1 ATP1B1 ATP1B2 ATP1B3 ATP2B1 ATP5F1A ATP5F1B ATP5F1E ATP5IF1 ATP5MJ ATP5PO ATP6V0B ATP6V0E1 ATP6V1B2 ATP6V1G2 ATRX ATXN10 B2M B3GAT2 BAG1 BARHL1 BASP1 BAZ1A BAZ2A BAZ2B BBLN BBX BCL2L1 BEX3 BICD1 BIRC5 BMERB1 BMI1 BNIP3 BOD1L1 BPHL BRMS1L BTBD8 BTG1 BTG3 BUB3 C11orf58 C15orf61 C1D C6orf62 CA4 CABP5 CADM1 CADM2 CALCOCO2 CALR CAMK1D CAMK2B CAMK2N1 CARHSP1 CASZ1 CBX1 CBX3 CC2D2A CCDC172 CCDC181 CCDC88A CCDC90B CCNB1 CCNB2 CCND2 CCNI CD200 CD24 CD320 CDH18 CDHR1 CDK1 CDK14 CDK4 CDK5R1 CDK6 CDKN3 CDO1 CENPF CENPK CENPU CENPV CENPW CEP15 CEP170 CFL1 CHD9 CHEK1 CHGA CHGB CHL1 CHN2 CHRM3 CHURC1 CIRBP CKAP2 CKB CKS1B CKS2 CLC CLMN CLPTM1L CLSPN CLTB CLUL1 CMC1 CMC2 CNGA1 CNGB1 CNIH1 CNN3 CNRIP1 CNTNAP2 COA3 COA4 COBLL1 COMMD3 COMMD6 COPS9 COX14 COX17 COX7C CPLX3 CPLX4 CPNE3 CPNE6 CRABP2 CRACR2B CRIP2 CRMP1 CROT CRX CRYBG3 CSNK1E CSRNP3 CSRP2 CST3 CTTNBP2 CUEDC2 CWF19L2 CXADR DACH1 DAXX DBF4 DBN1 DCBLD2 DCX DCXR DDAH2 DDIT3 DDX18 DDX24 DDX31 DDX39A DECR1 DEK DENND2B DGKB DHFR DICER1 DIPK2A DLGAP1 DNAAF4 DNAJB2 DNAJB9 DNPH1 DPP7 DPYSL4 DRAXIN DST DTX3 DUSP26 DUT DYNC1I1 DYNC1LI2 DYNC2I1 DYNLT1 EAPP EBF1 EFHC1 EFNB1 EGR1 EIF3L EIF4G2 ELAVL2 ELAVL3 ELOVL4 ELSPBP1 EMC1 EMC2 EML1 EN2 ENO2 EOMES EPB41L2 EPS8 ERC1 ERI1 ERO1B ERP29 ESRRG ESYT2 ETFB ETNK2 EXOC5 EXPH5 EZH2 FABP5 FAM107A FAM107B FAM133A FAM133B FAM161A FAM181B FAM219B FBLN1 FBXO28 FBXO9 FEZ2 FKBP5 FLOT1 FMNL2 FNBP1 FNBP1L FOS FSTL5 FTH1 FUS FXYD6 G3BP2 GABARAPL1 GABRA1 GABRG2 GADD45A GADD45G GAMT GAPDH GARRE1 GATAD1 GDI2 GEM GET1 GGH GINS2 GLCCI1 GLCE GLG1 GLUL GMNN GNAI1 GNAI2 GNAI3 GNAT1 GNB1 GNB2 GNB3 GNB5 GNG13 GNG2 GNG4 GNGT1 GNGT2 GOLGA8A GOLGA8B GOLGB1 GPC2 GPC6 GPM6A GPR137B GPR155 GPR160 GPX1 GRM8 GSG1 GSKIP GSTP1 GTPBP10 GTSE1 GYG1 H1-0 H1-10 H2AC25 H2AC6 H2AJ H2AX H2AZ1 H2AZ2 H2BC21 H3-3A H4C3 HACD3 HDAC2 HEBP1 HELLS HES6 HIPK2 HLA-A HLA-B HLA-C HMGB1 HMGB2 HMGB3 HNRNPA0 HNRNPA2B1 HNRNPD HNRNPH3 HOOK1 HP1BP3 HPCA HSBP1 HSBP1L1 HSD17B10 HSD17B11 HSPA1A HSPA1B HSPA8 HSPB1 HSPD1 IDH1 IDH2 IER2 IER3IP1 IFI27 IFI27L2 IGF2BP3 IGSF21 ILF2 IMPDH1 IMPDH2 IMPG1 IMPG2 INSM1 IQGAP2 IQSEC1 IRF2BPL ISOC1 ISYNA1 ITGB1 ITM2C JPT1 KALRN KANK1 KCNA1 KCNA5 KCNB1 KCNB2 KCNH6 KCNIP4 KCNV2 KCTD6 KDM1A KDM5B KIAA1614 KIF1B KIF20B KIF5C KLF12 KLHL18 KPNA2 KRIT1 KTN1 LAPTM4A LAPTM4B LBR LHX1 LHX2 LIMCH1 LIMD2 LLGL2 LMBRD1 LMNB1 LMO4 LMOD2 LPCAT1 LRRIQ1 LRRN1 LRRN3 LSM3 LTBP3 LURAP1L LYST MAB21L1 MACF1 MACROD2 MACROH2A1 MACROH2A2 MAD2L1 MAD2L2 MAGED1 MAK MALSU1 MAP1B MAP2 MAP4K4 MAP7 MAPK8 MAPT MARCHF1 MARCKS MARCKSL1 MATK MATN2 MBNL2 MCC MCM3 MCM7 MDK MEIS2 MEX3A MIF MINDY2 MIS18BP1 MKI67 MLLT11 MLLT3 MNAT1 MOK MORF4L1 MORF4L2 MPHOSPH8 MPP3 MPP4 MRFAP1 MRLN MRPL33 MRPL34 MRPL54 MRPS18B MSI2 MSRB2 MT-CO1 MT-ND6 MT1F MT2A MTCL2 MTERF1 MTIF3 MTSS1 MYL6B MYO10 MYO9A MYT1L MZT1 N4BP2L2 NAA25 NAA38 NAB1 NAP1L1 NARF NASP NBEA NCOR2 NDRG2 NDUFA3 NDUFA5 NDUFB1 NDUFC1 NECAP1 NELL2 NETO2 NEUROD2 NEUROD4 NEUROG1 NFIA NFIB NFIX NFKBIA NICOL1 NISCH NME1 NMT1 NNAT NPR3 NR2E3 NR2F1 NR3C1 NRCAM NRL NRN1 NSD2 NSG2 NTM NUDT1 NUDT14 NUDT4 NUP50 NUSAP1 OARD1 ODC1 ORC6 ORMDL1 OSBP2 OSBPL1A OXLD1 P4HTM PAFAH1B3 PAK2 PALMD PCARE PCBP4 PCDH17 PCDH9 PCLAF PCLO PCNA PCP4 PCSK1N PDC PDCD4 PDE1C PDE4DIP PDE6A PDE6B PDE6G PDE6H PDIA5 PEA15 PEG10 PERP PET100 PEX1 PEX5L PGAP1 PGLS PGM2L1 PHYHD1 PIGH PIK3R1 PKIA PKIB PLA2G4C PLEKHB1 PLXDC1 PNMT POLE4 POLR2B POLR2F POLR2J3 POLR2L POU2F1 PPFIA2 PPIA PPM1G PPP1CB PPP1CC PPP1R11 PPP1R14B PPP1R1B PPP1R3E PPP2R2B PPP3CA PPT1 PRC1 PRCD PRCP PRDX1 PRDX5 PRKAA2 PRKAR1A PRKX PRL PRNP PRPH2 PRPSAP1 PRRT2 PRUNE2 PSMC6 PTBP2 PTHLH PTMA PTMS PTN PTP4A3 PTPN13 PTPRS PTPRZ1 PTTG1 R3HCC1 RAB3A RABGAP1L RAC1 RAD51AP1 RALY RALYL RAMP1 RAMP2 RANBP1 RASSF8 RAX2 RBBP7 RBFOX1 RBFOX2 RBM23 RBM48 RBP1 RCN2 RCVRN RD3 RD3L RDH12 REEP6 RELN RGS12 RHBDD2 RHEB RHOBTB3 RIC3 RIC8B RIMS2 RNASEH2A RNF145 RNF8 ROM1 RORA RP1 RPH3A RPL10 RPL19 RPL21 RPL30 RPL36AL RPL41 RPRML RPS11 RPS2 RPS24 RPS28 RPS29 RPS3A RPS4X RPS6KL1 RSBN1L RTBDN RTN1 RTN3 RUNDC3B RUNX1T1 RXRG SAE1 SAG SAMD11 SAMD7 SARAF SBK1 SCML1 SDC2 SDCBP SEC62 SELENOH SELENOK SELENOW SEPTIN11 SEPTIN4 SEPTIN9 SERPINF1 SERPING1 SESN3 SET SETBP1 SEZ6L SFPQ SGCB SGIP1 SH3BGRL3 SH3BP5 SH3GL2 SH3GL3 SH3PXD2A SHOX2 SINHCAF SKA2 SLBP SLC12A5 SLC16A1 SLC17A7 SLC38A5 SLC7A14 SLC8A1 SLIRP SMAD1 SMC2 SMC3 SMC4 SMIM14 SMOC1 SMS SNAP25 SNCAIP SNCB SNN SNTB2 SNW1 SOD1 SON SORBS2 SOX11 SOX4 SPAG9 SPCS1 SPIN1 SPINK4 SPOCK1 SRI SRP72 SRRM4 SRSF3 SRSF5 SRSF7 SST ST18 STMN1 STMN2 STOX2 STX3 SUMO2 SVIP SYNCRIP SYNE1 SYNE2 SYT1 SYT4 TAFA4 TAGLN2 TANK TAOK3 TBCA TBCC TBR1 TCEAL5 TCF25 TERF1 TET1 THEM4 THRA TIGAR TLCD3B TLE1 TLE5 TM2D1 TMA7 TMCC2 TMED9 TMEM132B TMEM138 TMEM14B TMEM176B TMEM230 TMEM233 TMEM244 TMEM35A TMEM59 TMEM98 TMPO TMSB10 TMSB15A TMSB4X TMTC2 TMX3 TMX4 TNIK TNRC6C TOMM7 TOP2A TOP2B TPD52 TPGS2 TPM1 TPM4 TPT1 TPX2 TRIM24 TRIM36 TRIM9 TSC22D3 TSHZ1 TSR2 TTC3 TTLL7 TUBA1A TUBA1B TUBA1C TUBA4A TUBB TUBB2A TUBB2B TUBB4B TULP1 TYMS TZMP1 UBA52 UBE2C UBE2I UBE2L6 UBE2S UBE2T UBL5 UBTF UBXN4 UCHL1 UFD1 UFL1 UNC119 UNC5D UNCX UNG UQCC2 UQCC5 UQCRB USH2A USP2 USP22 USP3 USP46 VAMP2 VASH2 VAT1 VDAC3 VIM VPS36 VSTM2A VTN WSB1 XRCC5 YAF2 YWHAH YWHAQ ZBTB18 ZBTB20 ZC2HC1A ZEB1 ZEB2 ZFHX4 ZIC1 ZIC4 ZNF326 ZNF385A ZNF385B ZNF385D ZNF423 ZNF428 ZNF462 ZNF704 ZNF827 ZNF875 ZNG1A ZNG1E ZWINT

Column: 12967_2023_4211_MOESM7_ESM.xlsx-MSMB_reg_UMAP_DEG-Cluster_8
Genes (264): ABL2 ADGRV1 ALDOA ANXA5 APP ARC ARHGAP18 ARL4D ARL6IP1 ASTN2 ATP2B1 ATP5F1E ATP5ME ATP5MJ ATP6V1G2 B2M BHLHE22 BIRC5 BSG BTG2 CA11 CA4 CACNA1A CACNA2D1 CADM3 CAMK2N1 CARMIL1 CBLN1 CCNB1 CCNB2 CCND2 CCNL1 CD9 CDH18 CDH23 CDHR1 CDK1 CDKN3 CENPF CENPW CHGA CHGB CHRM3 CKS1B CLSPN CNTNAP2 COL27A1 COMMD3 COXFA4 CPE CRABP2 CXCL14 DAAM1 DACH1 DCBLD2 DGKB DIPK2A DISP3 DLGAP1 DMD DPYSL4 DST DUSP1 DUT DYNC2I1 EBF1 ECHDC2 EGR1 EIF3L EOMES EPS8 ERC1 ESRRG ESYT2 ETV1 EXPH5 FABP5 FMNL2 FOS FOSB FRMD4B FSCN1 GABARAPL2 GABRA5 GABRB3 GABRG2 GADD45B GADD45G GEM GLCCI1 GLUL GNB3 GNB5 GNG5 GPR155 GRIP2 GTSE1 H1-0 H2AC25 H2AJ H2AZ1 H3-3B H4C3 HACD3 HERPUD1 HEY1 HLA-C HMGB2 HMGN2 HPCA HSPB1 IER2 IMPG2 ITGB1 JMJD1C JUN JUNB KCNB2 KCNIP4 KPNA2 LAPTM4B LDHA LHFPL6 LHX1 LMO7 LRRN1 LSM5 MAB21L1 MACROD2 MAD2L1 MAP1B MFAP4 MKI67 MLLT3 MPP3 MPP4 MSRB2 MT-ATP6 MT-ND3 MT-ND4L MT-ND5 MT1X MYL6 MYO10 NALF1 NAP1L1 NCOR2 NEUROD1 NEUROD2 NEUROG1 NFE2L2 NFIA NFIX NPR3 NRL NRN1 NRXN1 NSG2 NTM NUSAP1 OTOR PAPPA PCBP4 PCDH9 PCLO PDE1C PDE4B PEBP1 PEG10 PET100 PGAM1 PGAP1 PGM2L1 PGRMC2 PHACTR2 PKM PLPPR4 POLR2L PPP2R2B PRC1 PRDX1 PSMB5 PTHLH PTPRO PTTG1 RALGPS2 RBFOX1 RBP1 RELN REV3L RHOB RIMS2 RNF145 ROGDI RPH3A RPL26 RPL37 RPL39 RPRML RPS21 RPS26 RPS27 RPS29 RPS4Y1 RSPO3 RTN1 S100A10 S100A6 SAMD3 SERPINF1 SEZ6L2 SGK1 SIPA1L2 SLC12A2 SLIRP SMARCD3 SMC4 SMOC1 SNCAIP SNRPF SOCS3 SOD1 SPATS2L ST18 STAT3 STMN2 STRADB SYP SYT4 TAFA4 TDRD9 TERF1 TERF2IP TESC TIGAR TLE1 TMEM108 TMEM98 TOP2A TPI1 TPX2 TRIM36 TSHZ3 TTR TUBA1A TUBB2B TULP1 TXN TYMS UBE2C UBE2S UBE2T UNC5D VIM VPS35 VSTM2A WSB1 YPEL3 ZBTB18 ZEB2 ZFHX4 ZFP36 ZNF385B ZNF804A

Column: 12967_2023_4211_MOESM7_ESM.xlsx-MSMB_reg_UMAP_DEG-Cluster_9
Genes (564): ABCC8 ABLIM1 ACTL6A ACTL6B ADGRV1 AKAP12 ALDOA ANK3 ANKS1B ANXA5 APBB1 APLP2 APP ARF3 ARF5 ARHGAP18 ARL3 ARL4D ARL6IP1 ARL6IP5 ARL6IP6 ASPHD1 ATAD2 ATP1A1 ATP2B1 ATP5F1E ATP5ME ATP5MJ ATP6AP2 ATP6V0A1 ATP6V0D1 ATP6V0E2 ATP6V1G2 ATP6V1H ATRX ATXN7 B2M B3GALNT1 B3GALNT2 BAIAP2 BASP1 BBLN BEX1 BEX2 BEX3 BEX4 BEX5 BIRC5 BLCAP BMERB1 BNIP3 BRCA1 BSG CA10 CA4 CACNA1A CADM3 CADPS CALCOCO1 CALM1 CAMK2N1 CARMIL1 CASD1 CBLN1 CCDC144A CCDC28B CCDC85B CCNB1 CCNB2 CD200 CD47 CD9 CDH18 CDHR1 CDIPT CDK1 CDK14 CDK5R1 CDK6 CDKN2C CDKN3 CELF4 CELF5 CENPF CENPU CENPW CHD9 CHGB CHL1 CHN2 CHRM3 CIPC CISD1 CKS1B CKS2 CLCN4 CLIP1 CLIP3 CLPTM1L CLSPN CLSTN2 CNTN1 CNTNAP2 COA3 COL27A1 COMMD3 COPE COX4I1 COX5B CPE CPEB4 CPLX3 CRABP2 CRBN CRYAB CRYBG3 CSAD CUEDC2 CXADR CXCL14 CXXC4 CYCS DACH1 DBF4 DBI DCBLD2 DCC DCTN3 DCX DDX17 DDX24 DGKB DIPK2A DISP2 DLG2 DLGAP1 DLX5 DMD DNAJC12 DNM3 DOK5 DPP6 DRAXIN DUSP26 DUSP4 DUT DYNC1I1 EBF1 ECHDC2 EEF1A1 EID1 EID2B EIF3E EIF3J EIF4A1 ELAVL3 ELAVL4 ELMO1 ENAH ENO2 EOMES EPS8 ERC1 ESRRG ETV1 EYS EZH2 FABP5 FAM133A FAM184B FAM3C FBL FBXW7 FGF14 FGF9 FGFR1 FHL1 FKBP5 FKBP8 FNBP1L FOS FOSL2 FOXN3 FRMD4B FRRS1L FSCN1 FXYD6 G3BP2 GABARAPL2 GABRA5 GABRB3 GABRG2 GAP43 GLCCI1 GLCE GNAO1 GNB3 GNB5 GNG2 GNG5 GOLGA8B GPC6 GPM6A GRIA2 GRM8 GTSE1 H2AC25 H2AJ H2AZ1 HACD3 HAGH HDAC9 HERPUD1 HES6 HLA-A HLA-C HMGB2 HMGB3 HMGN1 HMGN2 HMGN5 HNRNPA1 HOXA7 HPCA HSPB1 IDH1 IDS IMPG2 IRF2BP2 ISCU ITM2B ITSN1 JMJD1C KALRN KAT6B KCNA1 KCNB2 KCNIP4 KIDINS220 KIF3A KIF5A KIF5C KPNA2 KRAS LAPTM4B LDHA LGALS3BP LHFPL6 LIMCH1 LMNB1 LMO7 LONRF2 LRATD1 LRP1 LRRN1 LRTM1 LSAMP LSM5 LTBP3 LUC7L3 MACROD2 MAD2L1 MAGEH1 MAP1LC3B MAP2 MAPRE3 MAPT MCM3 MCM7 MDK METAP2 METTL26 MFAP4 MIF MKI67 MLLT3 MORF4L1 MPC2 MPHOSPH8 MPP3 MPP4 MRPS23 MSRA MSRB2 MT-ND3 MT-ND5 MT2A MTUS1 MYCBP2 MYL6 MYO10 MYT1L N4BP2L1 NALF1 NAP1L1 NAP1L5 NCAM1 NCOA7 NCOR2 NDN NDUFA3 NDUFAB1 NDUFB10 NDUFB8 NEUROD2 NEXMIF NFIA NFIX NKAIN3 NNAT NPR3 NRL NRXN2 NSG1 NTF3 NTRK3 NUAK1 NUDT4 NUSAP1 OAT OCIAD1 ODC1 OTOR PAK3 PATJ PAX6 PCBP4 PCDH9 PCDHGA10 PCLAF PCNA PCP4 PCSK1N PDE4B PEBP1 PET100 PGAP4 PGM2L1 PHACTR2 PHLDA1 PJA2 PKM PLAGL1 PLXNA2 PNKD PODXL2 POLR2B POLR2L POP7 PPFIA2 PPM1L PPP1R9A PPP3CA PRC1 PRDX1 PRDX6 PREPL PRKACB PRKD3 PRMT2 PRRT2 PSAP PSMB5 PSMC5 PSMD14 PTHLH PTMA PTP4A3 PTTG1 RAB2A RAB3A RAB3IP RABAC1 RBFOX1 RBFOX3 RBP1 RCAN3 REEP5 REV3L REX1BD RGN RIMS2 RNF145 RNF152 ROMO1 RPF1 RPH3A RPL10A RPL18A RPL21 RPL26 RPL28 RPL35 RPL37 RPL37A RPL38 RPL39 RPL41 RPL7 RPLP0 RPRML RPS14 RPS15A RPS17 RPS18 RPS19 RPS2 RPS20 RPS21 RPS26 RPS27 RPS28 RPS29 RPS4Y1 RPS5 RPS6 RPS7 RPS8 RRAGB RSBN1 RTN1 RUFY2 RUFY3 RUNDC3A RUNDC3B RYBP S100A10 SAMD3 SARAF SCAND1 SCG2 SCG3 SCN2A SCN3B SELENOM SEPTIN3 SERINC1 SERPINF1 SEZ6L2 SGK1 SH3BP5 SH3GL3 SIPA1L2 SLC12A2 SLC22A17 SLC24A2 SLC25A3 SLC25A4 SLC38A1 SLC7A14 SLC8A1 SLIRP SMAD1 SMARCA2 SMARCD3 SMARCE1 SMC2 SMC4 SMOC1 SNAP25 SNCA SNRPF SNRPN SNU13 SOBP SOD1 SPATS2L SPOCK1 SPOCK2 SPRY2 SPTAN1 SPTBN4 SPTSSA SRGAP3 SRI SRPK2 SRRM2 SSTR2 ST18 ST3GAL5 STMN2 STMN4 STOX2 STXBP1 SV2A SYNE1 SYP SYT11 SYT4 SYT6 TAC1 TAFA4 TAGLN3 TBCB TCEAL2 TCEAL3 TCEAL4 TCEAL5 TCEAL7 TCF25 TCF4 TDRD9 TENM1 TERF1 TERF2IP TESC THRA TIAM1 TM4SF1 TMEM178A TMEM35A TMEM38B TMEM59L TMPO TMSB4X TNRC6B TOP2A TPI1 TPX2 TRAK2 TRIM36 TRIM9 TSC22D3 TSHZ3 TSPAN5 TSPAN7 TSPYL2 TTC14 TTR TUBA1A TUBA1B TUBB2A TUBB2B TUBB4B TULP1 TYMS UBC UBE2C UBE2S UBE2T UCHL1 UNC119 UNC5D UQCRC2 VAMP2 VCAN VDAC2 VIM VSNL1 WSB1 YBX1 YPEL3 YWHAB ZBTB18 ZBTB20 ZBTB38 ZEB2 ZFHX4 ZIC4 ZMIZ1 ZNF385B ZNF385D ZNF429 ZNF821

Column: 12967_2023_4211_MOESM7_ESM.xlsx-MSMB_reg_UMAP_DEG-Cluster_10
Genes (154): ACOX1 ADAM17 ADNP ANKRD40 ARRDC3 ATP1B1 BIRC5 C1orf56 C6orf62 CA4 CARMIL1 CCNB1 CCNB2 CD47 CDC42 CDC42SE1 CDK1 CDKN3 CENPF CKAP2 CKS2 CLSPN CNOT9 CRABP2 CRLF3 CTNNB1 CTTN DACH1 DCUN1D1 DDX6 DEK DGKB DIPK2A DNMT3A EBF1 FAM76A FOXP1 GADD45G GAN GAP43 GIGYF1 GLG1 GNB3 GNG5 GTSE1 H1-10 H2AJ H2AX H2AZ1 HES6 HLA-C HMGB2 HMGN2 HNRNPH1 INSR IRF2BPL JUND KCNJ2 KIF5A KPNA2 LAPTM4B LETM1 LHX1 LHX2 LMO7 LYSMD1 MAD2L1 MAP1B MARCHF6 MARCKS MDM4 MFAP4 MKI67 MLLT11 MSI1 MT-ATP6 MT-ND3 MT-ND5 NEUROD1 NEUROG1 NFIA NFIB NHSL1 NRL NSD2 NUCLEOLIN NUSAP1 ODC1 PAFAH1B2 PCDH17 PCDHGA10 PCLAF PCNA PKIA PPP1CB PPP1R14B PPP3CA PRC1 PRDX1 PSIP1 PTMS PTPRS PTTG1 R3HDM2 RAC1 RASGEF1B RBFOX1 RBM6 RBP1 RIN2 ROGDI RPS29 RREB1 RSKR RTN1 SAR1A SEC22B SET SLC12A2 SLC24A2 SLC29A4 SLC35F6 SMC2 SMC4 SOX11 SOX4 SRSF6 SYT14 TERF1 TLE5 TMED4 TMPO TNRC6B TOB1 TOP2A TOR1AIP2 TPX2 TRA2A TRIM13 TSPYL1 TTR TUBA1B TUBB2B TUBB4B TYMS UBE2C UBE2S UBE2T UNCX VIM WTAP ZC3H4 ZNF397 ZNF462

Column: 12967_2023_4211_MOESM7_ESM.xlsx-MSMB_reg_UMAP_DEG-Cluster_11
Genes (2440): AAK1 AASDH ABCA1 ABHD14A ABHD18 ABL1 ABL2 ABLIM1 ACACA ACAP3 ACBD3 ACBD6 ACIN1 ACP1 ACTB ACTN4 ACTR10 ACVR2B ADAMTS18 ADCY1 ADCY6 ADD1 ADGRA3 ADGRL3 ADNP ADRM1 AFAP1 AFDN AFF4 AFG2A AFG3L2 AGFG1 AGO1 AGO3 AHCTF1 AHDC1 AHI1 AK1 AK6 AKAP11 AKAP9 AKIRIN2 AKR1A1 AKR1B1 AKT1 AKT2 AKT3 ALDH9A1 ALDOA ALKBH7 ALYREF AMER2 ANAPC11 ANAPC13 ANAPC16 ANKH ANKLE2 ANKRD11 ANKRD12 ANKRD13D ANKRD17 ANKRD26 ANKRD28 ANKRD36 ANKRD36B ANKRD36C ANKRD50 ANKS1B ANP32A ANTXR2 ANXA5 AP1G1 AP1S1 AP1S2 AP2M1 AP2S1 AP3B1 AP3S1 AP5M1 APBA2 APC APEX1 APMAP APP ARF4 ARF5 ARFGAP3 ARHGAP12 ARHGAP18 ARHGAP21 ARHGAP23 ARHGAP35 ARHGEF11 ARHGEF12 ARHGEF7 ARHGEF9 ARID1A ARID1B ARID2 ARIH1 ARL17A ARL4D ARL5A ARL5B ARL6IP1 ARL6IP4 ARL6IP5 ARL6IP6 ARPC1A ARPC2 ARPC3 ARPP19 ARVCF ASAP2 ASH1L ASIC1 ASTN2 ASXL1 ASXL2 ASXL3 ATAD2B ATAD5 ATE1 ATF7IP ATM ATMIN ATN1 ATOSA ATOX1 ATP13A3 ATP2A2 ATP5F1A ATP5F1B ATP5F1C ATP5F1E ATP5IF1 ATP5MC1 ATP5MC2 ATP5MC3 ATP5ME ATP5MF ATP5MG ATP5MJ ATP5PB ATP5PD ATP5PF ATP5PO ATP6V0A1 ATP6V0B ATP6V0E1 ATP6V1B2 ATP6V1D ATP6V1F ATP6V1G1 ATP6V1G2 ATP8A1 ATP9B ATRAID ATRX ATXN1 ATXN2 ATXN2L ATXN7L3 ATXN7L3B AUP1 AURKAIP1 AUTS2 AVL9 B2M B3GAT1 B4GALNT4 BABAM1 BACH1 BAHCC1 BAIAP2 BANF1 BARHL1 BASP1 BAX BAZ1B BAZ2B BBX BCAP31 BCLAF1 BCLAF3 BDP1 BEND7 BET1 BEX1 BEX2 BEX3 BEX4 BHLHE22 BICD1 BIRC5 BIRC6 BLOC1S4 BLTP1 BLTP2 BLTP3B BLVRB BMPR2 BMS1 BNIP3L BOD1L1 BPTF BRAF BRCA1 BRD1 BRD10 BRD4 BRD7 BRI3 BRIP1 BRK1 BRPF3 BRSK2 BRWD1 BRWD3 BSG BTAF1 BTBD7 BTF3 BTF3L4 BTN2A1 BUD23 BUD31 C11orf58 C14orf119 C19orf53 C1D C1QBP C1QTNF4 C5orf15 C9orf72 CA11 CAB39 CABIN1 CACHD1 CACNA1A CACNA1C CACNA1H CACNA2D2 CACNG2 CADM1 CADM3 CADPS CALM1 CALM2 CAMK2D CAMLG CAMSAP1 CAMSAP2 CAMTA1 CAND1 CAP1 CAPN7 CAPZA2 CAPZB CARMIL1 CASC3 CASD1 CASK CASKIN2 CASP3 CASP8AP2 CBFA2T2 CBL CBLN1 CBR4 CBX4 CCDC124 CCDC136 CCDC14 CCDC144A CCDC167 CCDC171 CCDC34 CCDC40 CCDC57 CCDC6 CCDC88A CCDC93 CCNB1 CCNB2 CCND2 CCNG1 CCNG2 CCNH CCNI CCNL1 CCNL2 CCNT2 CCSER1 CCT2 CCT3 CCT4 CCT6A CCT7 CCT8 CD151 CD320 CD46 CD59 CD63 CD9 CDC26 CDC42BPA CDC42BPB CDH18 CDH2 CDH23 CDK1 CDK12 CDK13 CDK17 CDK4 CDK5R1 CDK5RAP2 CDK6 CDKN2AIP CDKN3 CDO1 CDV3 CELF5 CELSR2 CELSR3 CENPC CENPV CENPW CEP112 CEP135 CEP15 CEP170 CEP192 CEP295 CEP350 CEP78 CEP95 CEP97 CERK CERS6 CETN2 CFAP20 CFAP97 CFL1 CFLAR CHCHD2 CHD1 CHD2 CHD3 CHD7 CHD9 CHERP CHID1 CHKA CHL1 CHLSN CHMP1B CHMP2A CHMP5 CHN2 CHRM3 CHURC1 CIAO2A CIAO2B CIPC CIRBP CISD1 CISD2 CKB CKS1B CKS2 CLASP1 CLASP2 CLCN3 CLIP1 CLNS1A CLOCK CLPTM1L CLSTN1 CLTA CLTC CMC1 CMPK1 CMSS1 CNBP CNIH4 CNN3 CNOT1 CNOT6 CNOT6L CNOT7 CNTLN CNTNAP2 CNTNAP5 COA3 COL6A1 COMMD1 COMMD6 COMMD7 COPA COPE COPS6 COPS8 COPS9 COPZ1 COX14 COX17 COX4I1 COX5A COX5B COX6A1 COX6B1 COX6C COX7A2 COX7A2L COX7B COX7C COX8A COXFA4 CPAP CPD CPE CPEB2 CPEB4 CPLANE1 CPLX1 CPLX3 CRABP2 CRACD CREBBP CREBZF CRIP2 CROCC CSGALNACT2 CSNK1D CSNK1E CSNK1G1 CSNK1G2 CSNK1G3 CSNK2B CSPG5 CSRP2 CST3 CTBP2 CTDSPL2 CTNND2 CTTN CUL3 CUTA CUX1 CWC15 CXADR CYB5A CYC1 CYCS CYLD CYP20A1 CYTH1 DAAM1 DACH1 DAD1 DAP DAPK2 DARS1 DBI DCAF16 DCBLD2 DCLK1 DCLK2 DCP2 DCTN1 DCTN2 DCTN3 DCTN5 DCTN6 DCTPP1 DCUN1D4 DDHD1 DDX1 DDX11 DDX17 DDX39A DDX39B DDX3X DDX3Y DDX42 DDX6 DEK DENND1A DENND4A DENND5B DGCR8 DGKB DGKE DGUOK DHPS DHRS7 DHX8 DHX9 DIAPH3 DIP2A DIP2B DIPK2A DISP2 DISP3 DIXDC1 DLC1 DLG2 DLG3 DLG5 DLGAP1 DMAC1 DMD DMTF1 DMWD DMXL1 DMXL2 DNAAF2 DNAH14 DNAJB14 DNAJB6 DNAJB9 DNAJC1 DNAJC13 DNAJC15 DNAJC21 DNAJC8 DNASE1 DNM1 DNM1L DNMT3A DNPH1 DNTTIP1 DOCK4 DOCK7 DOP1A DOT1L DPM1 DPP7 DPY19L3 DPY30 DPYD DPYSL3 DPYSL4 DPYSL5 DRAP1 DSCAML1 DSTN DTD1 DTYMK DUS1L DUSP1 DUSP5 DUT DVL3 DYNC1I1 DYNC1I2 DYNC1LI2 DYNC2I1 DYNC2I2 DYNLL1 DYNLL2 DYNLRB1 DYNLT1 DYNLT2B DYRK1A EAPP EBF1 EBF3 EBNA1BP2 EBP ECH1 ECHS1 EDF1 EDIL3 EDRF1 EEA1 EEF1A1 EEF1B2 EEF1D EEF2 EFCAB5 EGR1 EHMT1 EI24 EID1 EIF1 EIF1B EIF2S2 EIF3D EIF3E EIF3F EIF3G EIF3H EIF3I EIF3J EIF3K EIF3L EIF3M EIF4A1 EIF4A2 EIF4E EIF4EBP1 EIF4G3 EIF5 EIF5A EIF6 ELF2 ELK4 ELMOD2 ELOB ELOC ELOVL4 EMC1 EMC4 EMC7 EMX1 EN2 ENAH ENO1 ENY2 EOMES EP300 EP400 EPB41 EPC2 EPN2 EPS8 ERBIN ERC1 ERCC6L2 ERG28 ERGIC3 ERH ERI3 ERP29 ESCO1 ESD ESYT2 ETFRF1 ETV1 EVL EXOC1 EXOC4 EXOC5 EXOC6 EXOC6B EXOC7 EXOSC10 EXOSC6 EXPH5 EZH1 EZH2 FABP5 FADS2 FAM107B FAM133A FAM133B FAM13B FAM162A FAM168A FAM171A2 FAM181B FAM184A FAM193A FAM227A FAM32A FAM50A FAM76B FAM89B FANCA FAR1 FARP1 FAU FBL FBLN1 FBN2 FBXL20 FBXL5 FBXO11 FBXO28 FBXW7 FCHO2 FCHSD2 FER FGD4 FGD6 FGFR1 FHIP2A FHIT FIBP FIS1 FKBP1A FKBP2 FKBP3 FKBP8 FLNA FLOT1 FLRT3 FMNL2 FMNL3 FNBP1L FNBP4 FNDC3A FNDC5 FNIP2 FOS FOSB FOXJ3 FOXK2 FOXN3 FREM1 FRMD4A FRMD4B FRRS1L FRYL FSCN1 FSTL5 FTH1 FTL FUNDC2 FUS FYN GABARAPL2 GABPB2 GABRA5 GABRG2 GADD45A GADD45B GADD45GIP1 GAK GALNT1 GAPDH GATAD2B GDPD1 GET1 GET3 GFPT1 GFPT2 GGA1 GGA2 GGA3 GGCT GGH GHITM GIGYF1 GIT1 GJC1 GLCCI1 GLCE GLG1 GLRX5 GNB1 GNB3 GNB5 GNG4 GNG5 GOLGA3 GOLGA4 GOLGA8A GOLGA8B GOLGB1 GOLM2 GPAA1 GPANK1 GPATCH2L GPATCH8 GPHN GPM6A GPR12 GPR155 GPRASP1 GPRIN1 GPS2 GPSM1 GPSM2 GPX1 GPX4 GRAMD4 GRIA2 GRIK5 GRINA GRIPAP1 GRK2 GRK4 GRM8 GSE1 GSPT1 GSTA4 GSTP1 GTF2A2 GTF2H5 GTF2I GTF3C1 GTF3C4 GTF3C6 GUK1 H1-10 H1-3 H1-4 H2AJ H2AZ1 H3-3A H3-3B H4C3 HACD3 HAPSTR1 HBS1L HDAC2 HDAC6 HDAC7 HDDC2 HECTD2 HECTD4 HECW2 HELLS HELZ HERC1 HERC2 HERC4 HERPUD1 HES6 HEXD HGS HIGD1A HIGD2A HIKESHI HINT1 HINT2 HIP1R HIPK1 HIPK2 HIVEP1 HLA-A HLA-C HLTF HMGA1 HMGB1 HMGB2 HMGB3 HMGN1 HMGN2 HMGN3 HMGN5 HMGXB3 HNRNPA0 HNRNPA1 HNRNPA2B1 HNRNPC HNRNPH2 HNRNPK HNRNPL HNRNPM HNRNPU HOOK3 HOXA7 HPRT1 HSBP1 HSD17B10 HSP90AA1 HSP90AB1 HSP90B1 HSPA8 HSPB1 HSPE1 HSPH1 HTT HUWE1 HYDIN ICA1L ICE1 IDH1 IDH3B IDH3G IER3IP1 IER5 IFI27L2 IFNAR1 IFRD1 IFT25 IGBP1 IGDCC3 IGF2R IGFBPL1 IGSF21 IK ILF2 ILF3 IMMP1L IMP3 IMPG2 INO80 INO80D INPP4A INPP5F INSM1 INTS2 INTS3 INTS6 INTU IQCE IRAK1BP1 IRF1 IRF2BPL ISCU ISOC1 ITGB1 ITM2B ITPRID2 ITSN1 JKAMP JMJD1C JTB JUND KALRN KANSL1 KANSL1L KAT6A KAT6B KAZN KCNA1 KCNA5 KCNB2 KCND3 KCNH7 KCNH8 KCNIP4 KDM1A KDM2A KDM4B KDM7A KHDRBS1 KIAA0232 KIAA0586 KIAA0753 KIAA1328 KIAA1958 KIDINS220 KIF1A KIF1B KIF21B KIF2A KIF5A KIF5C KL KLF11 KLF12 KLF13 KLF3 KLHDC3 KLHL24 KMT2A KMT2B KMT2C KMT5B KNTC1 KPNA2 KPNA4 KRIT1 KRTCAP2 LAGE3 LAMTOR2 LAMTOR4 LAMTOR5 LAPTM4A LAPTM4B LARP1 LARP1B LARP4 LASP1 LATS1 LBR LCOR LCORL LDHA LDHB LEMD1 LENG8 LGALS3BP LHFPL6 LHX1 LHX2 LIG3 LINS1 LMAN1 LMAN2 LMBR1L LMNA LMNB1 LMO4 LMO7 LMX1A LONP2 LONRF1 LPCAT1 LPGAT1 LRATD1 LRCH1 LRCH2 LRCH3 LRP1 LRP2BP LRP6 LRP8 LRRC37A2 LRRC37B LRRC4B LRRFIP2 LRRN1 LRRN3 LSM1 LSM2 LSM3 LSM4 LSM5 LSM7 LTAP1 LTBP3 LTN1 LUC7L LUC7L3 LYPLA1 LYRM4 LYST MACF1 MACROD2 MAD2L1 MAD2L2 MAFG MAGED2 MAGEH1 MAGI1 MAGI3 MAGOH MAGOHB MAL2 MAML3 MAN2A2 MANBAL MANF MAP1B MAP1LC3A MAP2 MAP2K2 MAP3K2 MAP3K4 MAP4 MAP4K3 MAP4K4 MAP4K5 MAP6 MAP7D1 MAP9 MAPK1 MAPK8 MAPK8IP3 MAPK9 MAPRE2 MAPT MARCHF7 MARCKS MARCKSL1 MARF1 MARK2 MAST1 MAST2 MAT2A MATCAP1 MAU2 MAZ MBD3 MBD5 MBD6 MBTPS1 MCC MCF2L MCL1 MCM3AP MCPH1 MDGA1 MDH1 MDH2 MDK MDM2 MDM4 MEA1 MEAF6 MECP2 MED13 MED13L MED17 MED21 MED30 MED4 MEF2A MEGF8 MEGF9 MEIS3 METRNL METTL14 MEX3B MEX3C MFAP4 MGA MGAT5 MGRN1 MIA3 MIB1 MICOS10 MICOS13 MID1 MIEN1 MIF MIS18BP1 MKKS MKLN1 MKNK2 MKRN1 MLF2 MLLT11 MLLT3 MLLT6 MLXIP MMADHC MOB1B MON2 MORC3 MORF4L1 MORF4L2 MORN2 MPDZ MPHOSPH9 MPLKIP MPP3 MPP4 MPRIP MRPL13 MRPL14 MRPL15 MRPL18 MRPL21 MRPL22 MRPL27 MRPL3 MRPL32 MRPL33 MRPL34 MRPL36 MRPL41 MRPL47 MRPL50 MRPL51 MRPL52 MRPL54 MRPL55 MRPL57 MRPS10 MRPS14 MRPS18B MRPS21 MRPS26 MRPS33 MRPS34 MRTFB MSH6 MSI1 MSI2 MSL1 MSRA MT-ATP6 MT-ATP8 MT-CO1 MT-CO2 MT-CO3 MT-CYB MT-ND1 MT-ND2 MT-ND3 MT-ND4 MT-ND4L MT-ND5 MT-ND6 MTA1 MTCH2 MTCL2 MTDH MTERF1 MTIF3 MTMR3 MTMR4 MTNAP1 MTOR MTSS1 MTURN MXD4 MYCBP2 MYDGF MYG1 MYL12A MYL12B MYL6 MYO10 MYO19 MYO9A MYO9B MYSM1 MYT1 MYT1L MZT2A MZT2B N4BP1 N4BP2 N4BP2L2 NAA15 NAA20 NAA38 NACA NAIP NALF1 NAP1L1 NAP1L3 NARF NARS1 NAXE NBEA NBPF1 NBR1 NCAM1 NCK2 NCKAP1 NCKAP5 NCOA1 NCOR1 NCOR2 NDFIP1 NDRG2 NDUFA1 NDUFA11 NDUFA12 NDUFA2 NDUFA3 NDUFA5 NDUFA6 NDUFA8 NDUFA9 NDUFAB1 NDUFAF3 NDUFB1 NDUFB10 NDUFB11 NDUFB2 NDUFB3 NDUFB4 NDUFB5 NDUFB6 NDUFB7 NDUFB8 NDUFB9 NDUFC2 NDUFS1 NDUFS2 NDUFS3 NDUFS4 NDUFS5 NDUFS6 NDUFS7 NDUFS8 NDUFV2 NEDD8 NEK1 NELFE NETO2 NEUROD2 NEXMIF NF1 NFASC NFAT5 NFATC2IP NFIA NFIX NFKBIA NFXL1 NHLRC2 NHP2 NIBAN2 NID2 NIN NIPBL NKTR NLK NLRP1 NME1 NNAT NOP10 NOP53 NOSIP NPAS4 NPAT NPEPPS NPIPB5 NPLOC4 NPM1 NPR3 NR2F1 NR3C2 NRDC NREP NRIP1 NRL NSD1 NSD2 NSD3 NSF NSFL1C NSG2 NSMCE1 NT5DC2 NTNG2 NTRK3 NUCB2 NUCKS1 NUDC NUDCD2 NUDT4 NUFIP2 NUMA1 NUMB NUP153 NUP50 NUP58 NUSAP1 NUTF2 NXPH1 NXT1 OAZ1 OAZ2 OCIAD2 ODC1 OGA ONECUT2 OST4 OSTC OTUD4 OTULIN OTX2 OXR1 PA2G4 PACS1 PACS2 PACSIN2 PAFAH1B1 PAFAH1B3 PAIP2 PAK2 PAN3 PANK3 PAPPA PARD3 PARG PARK7 PARL PARP1 PATJ PAXBP1 PBRM1 PCBP2 PCDH17 PCDH9 PCDHA10 PCDHA9 PCDHB14 PCDHB3 PCDHB9 PCDHGA1 PCDHGA10 PCDHGA5 PCDHGA6 PCDHGA8 PCF11 PCGF3 PCLAF PCM1 PCMT1 PCMTD1 PCNA PCNP PCNT PCNX1 PCNX4 PCSK7 PDCD6IP PDCD7 PDCL3 PDE12 PDE1C PDE4B PDE4D PDE7A PDIA3 PDIA4 PDIA6 PDRG1 PDS5A PDS5B PDXDC1 PDZD11 PDZD4 PEBP1 PEG10 PELI2 PEPD PER2 PET100 PEX26 PEX5L PFDN2 PFDN4 PFDN5 PFDN6 PFN1 PGAP1 PGK1 PGM2L1 PGP PHACTR1 PHB1 PHC1 PHC2 PHC3 PHF1 PHF10 PHF12 PHF21B PHF3 PHIP PHKB PHPT1 PHTF1 PHTF2 PIAS2 PIBF1 PIEZO1 PIGG PIGH PIK3C2A PIK3C3 PIK3CA PIK3R1 PIK3R3 PILRB PIN1 PIN4 PIP4K2B PJA2 PKD1 PKIA PKIG PKM PKN2 PLCB1 PLCE1 PLCL2 PLEKHA1 PLEKHA8 PLEKHH3 PLEKHJ1 PLEKHM1 PLEKHM2 PLEKHO1 PLPPR3 PLPPR4 PLXNA1 PLXNA2 PLXNA3 PLXNB2 PMF1 PNKD PNMA1 PNMA8B PNN PNPT1 POGZ POLD2 POLE POLE3 POLE4 POLR2B POLR2E POLR2F POLR2G POLR2I POLR2J POLR2K POLR2L POM121 POMP POP7 POU2F1 PPA1 PPDPF PPFIA1 PPIA PPIB PPIG PPIP5K2 PPM1E PPM1L PPP1CA PPP1CC PPP1R10 PPP1R11 PPP1R12A PPP1R12B PPP1R14B PPP2CA PPP2R1A PPP2R2B PPP2R2D PPP2R3A PPP3CA PPP3CB PPP4C PPP4R1 PPP4R3A PPP6R2 PPP6R3 PQBP1 PRAME PRDM2 PRDM8 PRDX1 PRDX2 PRDX4 PRDX5 PRDX6 PRELID1 PRELID3B PRKAR1A PRKAR2B PRKDC PRKRA PRKX PRL PRMT1 PRNP PRP4K PRPF3 PRPF6 PRPF8 PRRC2A PRRC2B PRRT2 PRTG PSENEN PSIP1 PSMA1 PSMA2 PSMA3 PSMA4 PSMA7 PSMB1 PSMB2 PSMB3 PSMB5 PSMB6 PSMB7 PSMC1 PSMC2 PSMC3 PSMC4 PSMC5 PSMD14 PSMD4 PSMD7 PSMD8 PSME1 PTBP2 PTCH1 PTEN PTGES3 PTGR3 PTK2 PTK7 PTMA PTMS PTN PTOV1 PTP4A3 PTPN11 PTPN4 PTPRD PTPRG PTPRO PTPRS PTRHD1 PTTG1 PUF60 PUM1 PUM2 PUM3 PURA PURB PUS7L PWP1 PWWP2A PYGO1 PYURF QKI R3HDM2 RAB11B RAB11FIP4 RAB1A RAB21 RAB2A RAB30 RAB3A RAB3IP RAB4A RAB5C RAB6A RAB7A RABAC1 RABGAP1 RAC1 RACK1 RAE1 RAF1 RALA RALGAPA1 RALGDS RALGPS1 RALY RALYL RAMAC RAN RANBP1 RANBP2 RANBP6 RAPGEF1 RAPGEF2 RASA1 RASA2 RASA4 RASAL2 RASGEF1B RASSF8 RB1 RB1CC1 RBFA RBFOX3 RBM12B RBM24 RBM26 RBM28 RBM3 RBM33 RBM42 RBM48 RBM5 RBM6 RBM8A RBP1 RBX1 RC3H1 RCOR1 RCOR3 RELCH RERE RESF1 REV1 RFFL RFNG RFX3 RGN RGPD5 RGS12 RGS7 RHBDD2 RHEB RHOA RHOBTB3 RIF1 RIMKLB RIOK3 RNASEH2A RND3 RNF115 RNF130 RNF144A RNF150 RNF152 RNF157 RNF169 RNF181 RNF187 RNF19A RNF213 RNF214 RNF5 RNF7 RNMT RNPC3 ROBO3 ROCK1 ROCK2 ROGDI ROMO1 RPA2 RPA3 RPAP2 RPF1 RPGRIP1 RPH3A RPL10 RPL10A RPL11 RPL12 RPL13 RPL13A RPL14 RPL15 RPL17 RPL18 RPL18A RPL19 RPL21 RPL22 RPL23 RPL23A RPL24 RPL26 RPL26L1 RPL27 RPL27A RPL28 RPL29 RPL3 RPL30 RPL31 RPL32 RPL34 RPL35 RPL35A RPL36 RPL36A RPL36AL RPL37 RPL37A RPL38 RPL39 RPL4 RPL41 RPL5 RPL6 RPL7 RPL7A RPL7L1 RPL8 RPL9 RPLP0 RPLP1 RPLP2 RPN2 RPS10 RPS11 RPS12 RPS13 RPS14 RPS15 RPS15A RPS16 RPS17 RPS18 RPS19 RPS2 RPS20 RPS21 RPS23 RPS24 RPS25 RPS26 RPS27 RPS27A RPS27L RPS28 RPS29 RPS3 RPS3A RPS4X RPS4Y1 RPS5 RPS6 RPS6KB1 RPS7 RPS8 RPS9 RPSA RREB1 RSL1D1 RSL24D1 RSPO3 RTF2 RTL8A RTN1 RTN4 RTRAF RUFY2 RUFY3 RUNX1T1 RUVBL2 RWDD1 RYK S100A10 S100A6 SACS SANBR SAP18 SAP30 SARAF SARM1 SAT1 SBF2 SBK1 SCAF8 SCAMP4 SCAND1 SCAPER SCARB2 SCCPDH SCP2 SDCBP SDCCAG8 SDHAF3 SDHC SEC11A SEC11C SEC14L1 SEC24B SEC31A SEC61B SEC61G SEC62 SECISBP2L SELENOF SELENOH SELENOK SELENOS SELENOT SEMA6C SENP6 SENP7 SEPTIN3 SEPTIN7 SERBP1 SERF2 SERPINF1 SESN3 SETBP1 SETD2 SETD5 SETD7 SETX SF1 SF3B5 SF3B6 SFPQ SFXN5 SGSM2 SH3BGRL SH3BP5 SH3GL3 SH3PXD2A SHF SHPRH SHTN1 SIK2 SIK3 SIN3A SIN3B SINHCAF SIRT1 SIVA1 SKIC3 SKIL SKP1 SLAIN2 SLC12A2 SLC16A7 SLC17A7 SLC20A1 SLC24A2 SLC24A4 SLC25A29 SLC25A3 SLC25A5 SLC25A6 SLC26A11 SLC35E1 SLC35E2B SLC38A1 SLC38A2 SLC4A7 SLC5A3 SLC6A3 SLC6A8 SLC7A14 SLF2 SLFN13 SLIRP SLK SMAD2 SMAD4 SMAD5 SMARCA5 SMARCAD1 SMC1A SMC5 SMCHD1 SMDT1 SMG1 SMG6 SMIM26 SMIM30 SMOC1 SMURF2 SNAP25 SNAPIN SNCAIP SNRNP200 SNRNP27 SNRNP70 SNRPB SNRPB2 SNRPC SNRPD1 SNRPD2 SNRPE SNRPF SNRPG SNRPN SNU13 SNW1 SNX13 SNX3 SNX30 SOBP SOCS3 SOCS7 SOD1 SOS1 SOS2 SOX11 SOX4 SP3 SPAG9 SPAST SPATS2L SPCS1 SPCS2 SPCS3 SPECC1 SPEN SPIN1 SPIRE1 SPOCK1 SPON2 SPPL2B SPTAN1 SPTBN2 SPTBN4 SPTSSA SRCIN1 SREK1 SRGAP3 SRI SRP14 SRP9 SRRM2 SRRM3 SRSF11 SRSF3 SSBP1 SSBP4 SSH2 SSNA1 SSR2 SSR4 ST13 ST18 ST3GAL6 STAG1 STARD3NL STAT2 STAT3 STAT5B STIM2 STK38 STMN1 STMP1 STOML2 STOX2 STRAP STRN3 STX6 STXBP1 STXBP4 SUB1 SUCLG1 SUGP2 SULF1 SUMO1 SUMO2 SUMO3 SUN1 SUN2 SUPT4H1 SUPT6H SUZ12 SV2B SVBP SYNC SYNE2 SYNRG SYP SYT4 TAF1 TAF11 TAF1D TAF7 TAF9 TAFA4 TALDO1 TANC1 TANC2 TAOK1 TAPT1 TARS3 TASOR TASOR2 TBC1D1 TBC1D12 TBC1D14 TBC1D16 TBC1D24 TBC1D9 TBC1D9B TBCA TBCB TBCC TBCD TBCK TBPL1 TCAF1 TCEA2 TCEAL4 TCEAL8 TCEAL9 TCF25 TCF7 TCP1 TDG TDRD9 TECPR1 TECR TENM1 TENT2 TERF2IP TESC TET1 TET2 TEX30 TGFBR2 THAP12 THBS4 THOC1 THOC7 THRA THRAP3 TIA1 TIAL1 TIMM10 TIMM13 TIMM17A TIMM17B TIMM8B TIMP2 TIPARP TJP1 TLE1 TLE2 TLE3 TLE5 TLK2 TLL1 TM2D3 TM9SF3 TMA7 TMBIM6 TMCC3 TMCO1 TMED10 TMED2 TMED9 TMEM108 TMEM126A TMEM131 TMEM132A TMEM132B TMEM147 TMEM14A TMEM14B TMEM14C TMEM158 TMEM160 TMEM165 TMEM176B TMEM178B TMEM184C TMEM205 TMEM208 TMEM230 TMEM243 TMEM258 TMEM259 TMEM50A TMEM59 TMEM94 TMOD2 TMPO TMSB10 TMSB4X TMTC2 TNIK TNKS2 TNRC18 TNRC6A TNRC6B TOB1 TOMM22 TOMM7 TOP2B TP53BP1 TP53BP2 TP53INP1 TPI1 TPR TPRKB TRAF3 TRAF4 TRAPPC10 TRAPPC11 TRAPPC4 TRAPPC6B TRIAP1 TRIM2 TRIM24 TRIM28 TRIM33 TRIM36 TRIM37 TRIM44 TRIM73 TRIM9 TRIO TRIP11 TRIP12 TRIR TRMT112 TRMT9B TRPM3 TRPM7 TRRAP TSC1 TSC2 TSC22D1 TSG101 TSHZ1 TSHZ3 TSPAN13 TSPAN3 TTBK2 TTC14 TTC21B TTC3 TTL TTR TUBA1A TUBA1B TUBB TUBB4B TUBGCP2 TUBGCP3 TUFM TUG1 TULP1 TULP4 TUT4 TXLNA TXN TXN2 TXNL1 UBA52 UBA6 UBB UBC UBE2C UBE2G2 UBE2K UBE2L3 UBE2M UBE2N UBE2O UBE2Q2 UBE2T UBE2V2 UBE2Z UBE3C UBL5 UBN1 UBN2 UBR1 UBR2 UBR3 UBR4 UBR5 UBTD2 UBTF UBXN1 UBXN7 UFC1 UGGT1 UGGT2 UHRF2 ULK1 ULK2 UNC119 UNC13A UNC79 UNC80 UNCX UNKL UPF2 UPF3B UQCC2 UQCR10 UQCR11 UQCRB UQCRC1 UQCRC2 UQCRFS1 UQCRH UQCRQ URI1 USP11 USP12 USP13 USP15 USP22 USP32 USP33 USP34 USP36 USP37 USP46 USP48 USP49 USP9X USP9Y UTY UVSSA UXT VAMP2 VANGL2 VAPA VASH1 VASH2 VAT1L VBP1 VCAN VDAC1 VDAC2 VDAC3 VEGFB VEZT VIM VKORC1 VPS13C VPS13D VPS25 VPS29 VPS53 VTI1A WAC WASF3 WBP4 WDFY3 WDR11 WDR17 WDR18 WDR26 WDR73 WDR83OS WNK1 WNK2 WNK3 WSB1 WSB2 WTAP WWC3 XPO1 XRCC2 XRCC6 XRN1 XRN2 XTBD1 YBX1 YEATS2 YIF1A YIPF3 YME1L1 YPEL1 YPEL2 YTHDC2 YTHDF2 YWHAB YWHAE YWHAQ ZBED4 ZBED6 ZBTB10 ZBTB11 ZBTB18 ZBTB20 ZBTB37 ZBTB41 ZBTB7A ZBTB8B ZC3H11A ZC3H14 ZC3H15 ZC3H18 ZC3H7A ZC3H7B ZCCHC14 ZCCHC8 ZCRB1 ZDHHC17 ZDHHC21 ZDHHC22 ZDHHC4 ZEB1 ZEB2 ZFAND3 ZFAND5 ZFAND6 ZFC3H1 ZFHX4 ZFP36 ZFP90 ZFPM1 ZFTA ZFYVE16 ZFYVE9 ZGRF1 ZHX3 ZMAT1 ZMIZ1 ZMYM2 ZMYM4 ZMYM5 ZNF100 ZNF117 ZNF138 ZNF141 ZNF154 ZNF197 ZNF207 ZNF219 ZNF22 ZNF248 ZNF254 ZNF280D ZNF292 ZNF300 ZNF318 ZNF33A ZNF354B ZNF382 ZNF385B ZNF385D ZNF397 ZNF407 ZNF423 ZNF428 ZNF43 ZNF431 ZNF439 ZNF445 ZNF451 ZNF454 ZNF471 ZNF493 ZNF506 ZNF518A ZNF518B ZNF528 ZNF532 ZNF608 ZNF618 ZNF638 ZNF644 ZNF652 ZNF655 ZNF66 ZNF660 ZNF664 ZNF678 ZNF680 ZNF704 ZNF708 ZNF714 ZNF718 ZNF721 ZNF737 ZNF780B ZNF827 ZNF83 ZNF891 ZNF91 ZNF99 ZNHIT1 ZNRF1 ZRANB1 ZSCAN30 ZSWIM8 ZXDC ZYG11B ZZEF1
